Gene lists read by software from the paper's tables and supplementary files (Rummagene). Names were converted to human gene symbols, whatever the organism studied; row order is not kept.

Genes (13): ARID1A, CLINT1, DAZAP1, DYM, HNRNPF, NAV3, NUP160, PLEKHA2, PRKDC, RAD23B, SLIT3, TUBGCP3, ZNF608
Column: BMRI2017-8421614.nxml--Gene_symbol
Caption: of circRNAs. The top 10 upregulated and top 5 downregulated circRNAs are shown in **Table 2**  Top modulated circRNAs in chemoradiation-resistant colorectal cancerTUBGCP3DYMHNRNPFSLIT3PRKDCNUP160ARID1AZNF608CLINT1DAZAP1RAD23BNAV3PLEKHA2

Paper: PMC5471554
